Paper: PMC12811383 (part 1 of 3)
Source: Rummagene, which extracts columns of genes from supplementary tables. Genes are given as human symbols even where the study used another organism, and not in the table's order.

Column: 44318_2025_657_MOESM1_ESM.xlsx-Sheet1-ENSEMBL_ID
Genes (1621): AARS2 AATF ABCA2 ABCA3 ABCA7 ABCB10 ABCC10 ABCD1 ABCF1 ABHD11 ABHD15 ABL1 ABR ABT1 ABTB2 ACACB ACADS ACD ACTN4 ADAM11 ADAMTSL4 ADAT1 ADAT3 ADCK5 ADCY6 ADCY9 ADGRB1 ADGRB2 ADGRL1 ADISSP ADM ADORA1 ADPRS AGAP1 AGAP3 AGRN AHDC1 AHNAK2 AIRIM AJM1 AJUBA AKAP13 AKAP8L AKNA ALDH1B1 ALKBH4 ALX3 ALX4 ALYREF AMDHD2 AMOTL2 ANAPC11 ANKLE2 ANKMY1 ANKRD11 ANKRD13B ANKRD27 ANKRD33B ANKRD34A ANKRD52 ANKRD9 ANKS3 ANKS6 ANO8 ANTKMT AP2A1 AP3D1 AP5B1 AP5Z1 APBA3 APC2 APEH APLP1 APOL1 ARAP1 ARC ARFGAP1 ARFGEF3 ARFRP1 ARGLU1 ARHGAP27 ARHGAP33 ARHGAP35 ARHGAP39 ARHGAP45 ARHGEF1 ARHGEF16 ARHGEF17 ARHGEF2 ARHGEF40 ARID1A ARID1B ARID3A ARID4B ARID5A ARL10 ARL5A ARMC5 ARMC6 ARMC7 ARRDC1 ARVCF ASB13 ASB16 ASIC1 ASPNAT ATAD3A ATAD3B ATG101 ATG4B ATG4D ATN1 ATOSB ATP10A ATP13A1 ATP13A2 ATP5IF1 ATP7B ATP8B2 ATXN7L3 AURKAIP1 B3GALT6 B4GALNT1 B4GALNT3 B4GALNT4 B4GAT1 BAD BAG3 BAHCC1 BAHD1 BAP1 BATF2 BCAN BCAR1 BCL9L BCORL1 BCR BEGAIN BEX3 BICD2 BICDL1 BICRA BLOC1S3 BLOC1S4 BLVRB BMP8B BOK BOP1 BRAT1 BRD1 BRD10 BRD3 BRD9 BRF1 BRSK2 BSG BSN BTBD9 C11orf68 C1QL1 C1QL4 C1orf159 C1orf167 C1orf198 C1orf35 C2CD2L C2CD4C C6orf47 C8orf82 C9orf40 CAB39 CABIN1 CABLES2 CACNA1H CACTIN CAMK1D CAMSAP1 CAMSAP3 CAND2 CAPN10 CAPN15 CARD9 CASKIN2 CAVIN1 CBARP CBFA2T3 CBLN3 CBX2 CBX4 CBX6 CBX7 CBX8 CC2D1A CCAR2 CCDC102A CCDC12 CCDC124 CCDC137 CCDC149 CCDC28B CCDC57 CCDC71 CCDC71L CCDC8 CCDC86 CCDC88B CCDC88C CCDC9 CCDC97 CCHCR1 CCN1 CCN2 CCND3 CCNF CCNL2 CCS CD276 CD2BP2 CD74 CD81 CDAN1 CDC25B CDC34 CDC37 CDC42BPB CDC42EP4 CDC50B CDHR2 CDK11B CDK12 CDK9 CDKN2C CDR2L CDT1 CEBPA CEBPB CELSR1 CELSR2 CELSR3 CEMP1 CENPB CENPV CEP131 CEP164 CEP170B CEP250 CEP72 CES2 CFAP157 CFAP184 CFAP410 CFLAR CHADL CHAF1A CHCHD10 CHD3 CHD5 CHERP CHMP1A CHMP7 CHPF CHPF2 CHST14 CHST3 CHSY1 CHTF18 CIC CIRBP CIT CITED4 CKAP4 CLCN7 CLDN23 CLIP2 CLTB CLUH CMTM8 CNIH3 CNNM3 CNNM4 CNOT12 CNPY3 CNTROB COL18A1 COL3A1 COL5A1 COL5A2 COL6A1 COL6A2 COLGALT1 COMMD4 COMTD1 COP1 COPE COQ8B CORO1B CPNE7 CPSF1 CPTP CRACD CRACDL CRACR2B CRAMP1 CREBBP CRIP2 CRK CRKL CRMP1 CROCC CRY1 CSF1 CSK CSNK1G2 CSPG4 CST3 CTDP1 CTU2 CUEDC1 CUEDC2 CUL7 CUX1 CXXC1 CXXC5 CYB5R3 CYBC1 CYP26B1 D2HGDH DAB2IP DAG1 DAPK3 DBF4B DBN1 DBNL DCAF11 DCTN1 DCUN1D5 DDN DDR1 DDRGK1 DDX23 DDX51 DDX54 DEF6 DEF8 DENND2B DENND4B DGCR2 DGKD DGKH DGKQ DGKZ DHODH DHRS4 DHX34 DHX37 DHX38 DIP2A DIP2C DIRAS1 DLG5 DLX2 DMBX1 DMRT2 DNAAF2 DNAAF5 DNAJC11 DNAJC30 DNAJC5 DNMT3A DNMT3B DNPH1 DOCK6 DOHH DOT1L DPAGT1 DPP7 DRAP1 DSE DUS1L DUSP9 DVL1 DXO E4F1 ECE1 ECH1 ECI1 EDC4 EDF1 EEF1D EEF2K EEPD1 EFHD1 EFHD2 EFNB1 EFR3B EGFL7 EGFR EGLN1 EGR1 EHBP1L1 EHD3 EHD4 EHMT2 EID1 EIF2B4 EIF3B EIF4E3 EIF4G1 ELAC2 ELFN1 ELP5 EMC10 EME2 EML2 EML3 ENGASE ENTPD6 EP300 EP400 EPDR1 EPHB4 EPOP EPOR EPS8L1 ERFE ESPL1 ESS2 EVA1B EVC EVI5L EXOC7 EXOSC4 EXOSC6 EXTL3 FAAP100 FAM110A FAM110D FAM168A FAM171A2 FAM193B FAM20C FAM219A FAM222A FAM234A FAM50A FAM53A FAM53B FANCG FARSA FASN FAU FBLIM1 FBRS FBRSL1 FBXL12 FBXL15 FBXL16 FBXL17 FBXL18 FBXL19 FBXL6 FBXO2 FBXO31 FBXO41 FBXO44 FBXO46 FBXW7 FDX1 FDXR FEM1A FGD1 FGFR1 FGFR3 FHIP2B FHOD1 FIZ1 FJX1 FKBP8 FLNA FLNB FLT4 FLYWCH1 FLYWCH2 FOSL2 FOXA1 FOXC1 FOXD2 FOXE1 FOXJ2 FOXK1 FOXL2 FOXO3 FOXP4 FRAT2 FRMD8 FSCN1 FUZ FXYD5 FYCO1 FZD2 FZD5 FZD7 FZD8 FZR1 GAK GALNT2 GALNT4 GAREM2 GARIN5A GAS1 GAS2L1 GATA2 GBA2 GBX2 GCLC GCN1 GDAP1 GEMIN4 GFOD1 GHDC GIGYF1 GIT1 GJD3 GLI2 GLI3 GMEB2 GNA11 GNA12 GNAQ GNG5 GOLGA2 GOLGA3 GOLPH3 GPC1 GPKOW GPN2 GPR153 GPR27 GPR3 GPRIN1 GPSM1 GRAMD4 GRIPAP1 GRN GSE1 GSN GTF2F1 GTPBP3 GYS1 H1-10 H1-2 H1-4 H1-5 H2AC6 H2AJ H2BC18 H2BC21 H3-3A H3-3B H6PD HABP4 HAGHL HAPLN3 HAPSTR1 HASPIN HAUS5 HCFC1 HCN2 HDAC7 HDGFL2 HELZ2 HERC2 HES4 HES6 HES7 HEXD HEXIM1 HGH1 HGS HIC1 HIP1R HIVEP3 HLA-C HMG20B HMGA2 HMGXB3 HMOX2 HMX1 HNF1A HNRNPA2B1 HNRNPAB HNRNPD HNRNPF HNRNPM HOOK2 HOXC9 HPCAL1 HPS6 HS6ST1 HSD17B1 HSPA1B HSPB1 HSPBP1 HSPG2 HTT HYI ICAM5 ID1 ID3 IER2 IER5 IER5L IFI6 IFITM1 IFT140 IGFBP6 IGSF8 IL17RA IL17RC INA INAFM1 INCENP ING1 INPP5E INPPL1 INSR INSYN1 INTS1 IPO13 IQCE IQGAP3 IRF2BP1 IRF2BP2 IRF2BPL ISG15 ITGB5 ITPKA ITPKB ITPKC ITPR3 ITPRIP JAG2 JAKMIP3 JCAD JMJD4 JMY JPH2 JRK JUN JUNB JUND KANK2 KAZN KBTBD11 KCNC3 KCNG3 KCNH3 KCNIP3 KCNJ12 KCNJ4 KCNQ4 KCTD1 KCTD15 KCTD17 KDM5C KHDRBS1 KIAA0930 KIAA2013 KIF1A KIF26A KIF7 KIFC2 KLC2 KLC3 KLC4 KLF13 KLF16 KLHDC4 KLHDC8B KLHL18 KLHL21 KLHL36 KLHL42 KMT2A KMT2B KMT2D KMT5C KRABD3 KREMEN2 L3MBTL2 LAMB2 LAMC1 LARP1 LASP1 LATS2 LDB1 LDLRAP1 LEMD2 LETM1 LGALS3BP LHX2 LIG1 LIMD1 LINGO1 LIPT2 LLGL2 LMF1 LMNA LMNB2 LMTK1 LMTK2 LMX1B LOC122513141 LONP1 LOXL2 LPCAT1 LPIN2 LRFN1 LRFN3 LRFN4 LRP10 LRP11 LRP3 LRP4 LRP5 LRPAP1 LRRC14 LRRC20 LRRC24 LRRC45 LRRK1 LRSAM1 LRWD1 LTBP3 LTBP4 LZTR1 LZTS2 MAEA MAFA MAFG MAFK MAGED2 MAGEF1 MAML1 MAN1B1 MAN2B2 MAN2C1 MANEAL MANSC4 MAP1S MAP3K10 MAP3K11 MAP3K3 MAP3K6 MAP3K9 MAP4 MAP7D1 MAPK10 MAPK12 MAPK8IP2 MAPK8IP3 MAPKBP1 MARCHF9 MARCKSL1 MARVELD1 MAST2 MAST3 MATN1 MBD3 MCM2 MCM3AP MCRS1 MECP2 MED16 MED25 MEF2D MEGF8 MELTF MESP1 METRNL MEX3A MEX3C MEX3D MFHAS1 MFSD11 MFSD12 MGAT1 MGAT5B MIB1 MIB2 MICAL3 MICALL1 MICALL2 MICOS13 MID1IP1 MIDEAS MIDN MIER2 MIGA2 MINK1 MISP3 MLEC MLLT1 MLLT6 MLXIP MMP15 MNMIP1 MNT MNX1 MON1B MORC2 MPLKIP MPP2 MPRIP MRC2 MRFAP1L1 MRFAP1L2 MRM3 MROH1 MRPL23 MRPL27 MRPL28 MRPL41 MRPS34 MRTFA MSL1 MSL2 MTA2 MTCL2 MTG2 MTHFR MTRFR MTSS2 MVB12B MVD MVP MYBBP1A MYBL2 MYH10 MYH11 MYH14 MYH9 MYLIP MYO18A MYO1C MYO7B MYO9B MYORG MZT2A NAA60 NAB2 NACC1 NACC2 NASP NAT14 NBEAL2 NCAPH2 NCBP2AS2 NCDN NCKAP5L NCLN NCOR2 NDN NDST1 NECTIN1 NECTIN2 NEFH NELFB NES NEURL1B NEURL4 NF2 NFASC NFATC1 NFIC NFKB2 NFKBIE NFKBIL1 NGRN NHERF1 NHERF2 NHSL3 NIBAN2 NICOL1 NIPSNAP1 NISCH NKX2-1 NKX2-8 NKX3-1 NLGN2 NLRC5 NLRX1 NME3 NMU NOL3 NOL6 NOM1 NOP53 NOSIP NOTCH1 NOTCH2 NOTCH3 NOXO1 NPB NPDC1 NPTXR NR1H2 NR2F1 NR2F2 NR2F6 NRARP NRSN2 NSMCE3 NSUN5 NT5C NTHL1 NTN1 NUAK1 NUCB1 NUCLEOLIN NUDCD3 NUDT19 NUMA1 NUP210 NUP214 OAF OBSCN OBSL1 OGDH OGFOD3 OGFR ONECUT3 OPLAH ORAI3 OSGIN1 OTUD5 OXLD1 P3H3 P3H4 P4HB PA2G4 PABIR3 PACS1 PACS2 PACSIN1 PACSIN3 PAK4 PALD1 PALM PANX2 PARP10 PASK PATZ1 PAWR PC PCDH1 PCDHA11 PCNT PCNX3 PCYT2 PDCD11 PDE3B PDE4DIP PDGFB PDLIM7 PDPK1 PDXK PDXP PDZD4 PEBP4 PELO PELP1 PER1 PES1 PEX16 PFKL PGAP6 PGGHG PGP PHF13 PHF23 PHF8 PHKA2 PHLDA2 PHLDA3 PHLDB1 PHLDB3 PHLPP1 PHRF1 PI4K2A PIDD1 PIEZO1 PIK3CD PIM3 PIP5K1C PITPNM1 PITPNM2 PKD1 PKD2 PKDCC PKMYT1 PKN1 PKP3 PLA2G6 PLCB3 PLD3 PLEC PLEKHA4 PLEKHF1 PLEKHG2 PLEKHG3 PLEKHG5 PLEKHH3 PLEKHM2 PLEKHN1 PLEKHO1 PLOD3 PLPPR3 PLXNA1 PLXNB1 PLXNB2 PLXND1 PML PMVK PNCK PNMA1 PNPLA2 PNPLA6 PODXL2 POLE POLM POLR2E POLRMT POMT2 PPARD PPFIA3 PPIL2 PPM1F PPP1R12C PPP1R14B PPP1R16A PPP1R26 PPP1R35 PPP1R37 PPP1R3D PPP1R9B PPP2R5A PPP2R5B PPP4R3A PPP6R1 PPP6R2 PPRC1 PRDM16 PRKAR1B PRKCE PRKCH PRKD2 PRMT2IP PRMT6 PRPF31 PRPF40B PRPF6 PRR12 PRRC2A PRRT3 PRX PSD PSMD3 PTDSS2 PTGFRN PTK7 PTOV1 PTPRF PTPRH PUS1 PWWP2B PWWP3A PXDC1 PYCR3 PYGB PYGO2 QPCTL QTGAL R3HCC1 RAB11B RAB11FIP1 RAB11FIP3 RAB11FIP4 RAB11FIP5 RAB12 RAB40C RAB5IF RABEP2 RABL6 RAD50 RADIL RAI1 RALY RANBP10 RANBP3 RANGAP1 RAP1GAP2 RAP2B RAPGEF2 RAPGEFL1 RARA RASAL2 RASSF7 RAVER1 RBBP6 RBCK1 RBM10 RBM14 RBM15B RBM42 RBM47 RBSN RCOR2 RDH10 RECQL4 RELT REPIN1 REX1BD REXO1 REXO4 RFX1 RGS3 RGS9BP RHBDD3 RHBDF1 RHBDF2 RHOB RHOT2 RHPN1 RILPL1 RIN1 RIOX1 RIPK1 RIPOR1 RMDN3 RNF187 RNF19B RNF213 RNF215 RNF216 RNF44 RNPEPL1 ROCK2 ROM1 RPAP1 RPL3 RPP25 RPS6KA1 RPS6KA4 RPTOR RPUSD1 RRAS2 RRBP1 RREB1 RRP1 RRP12 RRP1B RRP7A RRP9 RRS1 RSAD1 RTN4 RUBCN RUNDC1 RUNX3 RUSC2 RXRA SAC3D1 SACK1H SAFB SAFB2 SAMD1 SAMD14 SAMD4B SAP30 SAP30L SAPCD2 SART1 SBF1 SBK1 SBNO2 SCAF1 SCAND1 SCAP SCARF2 SCO2 SCRIB SCRN2 SCYL1 SDC1 SDC3 SDHAF1 SDR39U1 SEC16A SELENOO SEMA3F SEMA4B SEMA6B SENP3 SEPHS2 SERPINH1 SERTAD3 SETD1A SETD1B SEZ6L2 SF3B4 SFPQ SGSM2 SH2B1 SH2B2 SH2B3 SH2D5 SH3BP2 SH3BP5L SH3PXD2A SH3PXD2B SH3RF3 SHANK3 SHB SHROOM1 SHROOM3 SIAH2 SIGIRR SIN3B SIPA1 SIPA1L3 SIRT6 SIRT7 SIX3 SIX5 SKI SLC10A3 SLC12A7 SLC12A9 SLC15A3 SLC19A1 SLC25A1 SLC25A10 SLC25A25 SLC25A29 SLC26A1 SLC27A5 SLC2A4RG SLC30A1 SLC35E1 SLC35E2B SLC38A10 SLC39A3 SLC41A1 SLC43A2 SLC45A4 SLC49A3 SLC4A2 SLC4A3 SLC52A2 SLC66A1 SLC66A2 SLC6A17 SLC9A3 SLCO4A1 SLX4 SLX9 SMAD3 SMAD6 SMAP2 SMARCA4 SMC1A SMG6 SMIM13 SMO SMPD1 SMTN SNAP47 SNAPC4 SNPH SNRNP27 SNRNP70 SNX18 SNX21 SNX33 SNX8 SOCS3 SOCS7 SOWAHA SOWAHC SOX12 SOX13 SOX4 SOX8 SP2 SPATA2L SPEN SPG7 SPHK1 SPIRE2 SPPL2B SPRN SPRYD3 SPSB3 SPTAN1 SPTB SPTBN1 SPTBN2 SPTBN4 SRC SRCAP SRCIN1 SREBF1 SREBF2 SRRM2 SRRM3 SRXN1 SSNA1 ST3GAL2 STEAP3 STK11 STK32C STK35 STK40 STOX2 STRN4 STX4 SUMF2 SUN2 SURF6 SYDE1 SYDE2 SYMPK SYNM SYPL2 SYT15 TAB1 TACC3 TAF15 TAF1C TAF6 TAF6L TAFAZZIN TAOK2 TAPBP TATDN2 TBC1D10A TBC1D10B TBC1D12 TBC1D16 TBC1D17 TBC1D22A TBC1D2B TBCD TBKBP1 TBL3 TBX1 TBX2 TCF25 TCF3 TCFL5 TCIRG1 TCOF1 TEAD3 TECPR1 TECPR2 TEDC1 TEDC2 TELO2 TENT4A TENT5B TERF2IP TESK1 TET3 TFCP2L1 THAP7 THOC6 THOP1 THSD4 TICAM1 TICRR TIGD5 TIMM17B TIMM29 TIMM44 TIMP1 TINF2 TLE3 TLN1 TLN2 TLNRD1 TLX3 TMCO1 TMEM102 TMEM115 TMEM129 TMEM131 TMEM132A TMEM160 TMEM161A TMEM177 TMEM198 TMEM213 TMEM250 TMEM259 TMEM63A TMEM94 TMUB1 TNFRSF14 TNIP2 TNK2 TNPO2 TNRC18 TNRC6C TNS2 TOB2 TOLLIP TOM1 TOM1L2 TONSL TOP1MT TOR4A TP53I11 TP53I13 TP53INP2 TPBG TPCN1 TPGS1 TPM2 TPPP TPRN TRADD TRAF3 TRAK1 TRAPPC12 TRERF1 TRIB3 TRIM11 TRIM27 TRIM28 TRIM35 TRIM41 TRIM56 TRIM65 TRIM8 TRIO TRIOBP TRIP6 TRMT2A TRMT61A TRMU TRPC4AP TRPM4 TSC2 TSC22D1 TSC22D2 TSC22D4 TSEN34 TSEN54 TSNAXIP1 TSPAN4 TSR3 TSSC4 TTC38 TTYH3 TUFT1 TWIST2 TXLNA TYK2 TYSND1 U2AF2 UBE2O UBFD1 UBN1 UBN2 UBP1 UBTF UBXN1 UCK1 UCK2 UHRF1 ULK1 UNC13A UNC5B UNC93B1 UNKL UPF1 UPK2 URB1 USF1 USP19 USP20 USP43 UTP18 UVSSA VAC14 VARS1 VASH1 VAT1 VAV2 VEGFB VGF VGLL4 VPS18 VPS39 VPS51 VPS9D1 VSIG10L VWA1 WDR13 WDR18 WDR24 WDR62 WDR81 WDR90 WEE1 WHRN WIZ WNK1 WNK2 WRNIP1 WTIP WWC1 WWC3 XPO6 XRCC1 XYLT2 YAP1 YDJC YIPF3 YJU2 YRDC YY1 ZACN ZBED3 ZBED4 ZBTB17 ZBTB4 ZBTB40 ZBTB42 ZBTB45 ZBTB48 ZBTB7A ZBTB7B ZBTB9 ZC3H18 ZC3H3 ZC3H4 ZC3H7B ZCCHC14 ZCCHC3 ZDHHC14 ZDHHC24 ZDHHC8 ZFHX2 ZFP36 ZFP36L2 ZFPM1 ZFTA ZFTRAF1 ZFYVE26 ZFYVE28 ZKSCAN1 ZMYND15 ZMYND19 ZNF135 ZNF142 ZNF205 ZNF219 ZNF282 ZNF316 ZNF318 ZNF319 ZNF335 ZNF385C ZNF395 ZNF408 ZNF414 ZNF444 ZNF446 ZNF48 ZNF500 ZNF512B ZNF516 ZNF517 ZNF524 ZNF579 ZNF584 ZNF593 ZNF598 ZNF609 ZNF618 ZNF628 ZNF646 ZNF668 ZNF672 ZNF696 ZNF703 ZNF710 ZNF74 ZNF746 ZNF775 ZNF777 ZNF784 ZNF786 ZNF787 ZNF827 ZNF865 ZNHIT1 ZNHIT2 ZNRF1 ZNRF2 ZNRF3 ZSCAN18 ZSCAN25 ZSCAN29 ZSWIM4 ZSWIM8 ZSWIM9 ZXDC ZYX

Column: 44318_2025_657_MOESM1_ESM.xlsx-Sheet1-gene_name
Genes (1620): AARS2 AATF ABCA2 ABCA3 ABCA7 ABCB10 ABCC10 ABCD1 ABCF1 ABHD11 ABHD15 ABL1 ABR ABT1 ABTB2 ACACB ACADS ACD ACTN4 ADAM11 ADAMTSL4 ADAT1 ADAT3 ADCK5 ADCY6 ADCY9 ADGRB1 ADGRB2 ADGRL1 ADISSP ADM ADORA1 ADPRS AGAP1 AGAP3 AGRN AHDC1 AHNAK2 AIRIM AJM1 AJUBA AKAP13 AKAP8L AKNA ALDH1B1 ALKBH4 ALX3 ALX4 ALYREF AMDHD2 AMOTL2 ANAPC11 ANKLE2 ANKMY1 ANKRD11 ANKRD13B ANKRD27 ANKRD33B ANKRD34A ANKRD52 ANKRD9 ANKS3 ANKS6 ANO8 ANTKMT AP2A1 AP3D1 AP5B1 AP5Z1 APBA3 APC2 APEH APLP1 APOL1 ARAP1 ARC ARFGAP1 ARFGEF3 ARFRP1 ARGLU1 ARHGAP27 ARHGAP33 ARHGAP35 ARHGAP39 ARHGAP45 ARHGEF1 ARHGEF16 ARHGEF17 ARHGEF2 ARHGEF40 ARID1A ARID1B ARID3A ARID4B ARID5A ARL10 ARL5A ARMC5 ARMC6 ARMC7 ARRDC1 ARVCF ASB13 ASB16 ASIC1 ASPNAT ATAD3A ATAD3B ATG101 ATG4B ATG4D ATN1 ATOSB ATP10A ATP13A1 ATP13A2 ATP5IF1 ATP7B ATP8B2 ATXN7L3 AURKAIP1 B3GALT6 B4GALNT1 B4GALNT3 B4GALNT4 B4GAT1 BAD BAG3 BAHCC1 BAHD1 BAP1 BATF2 BCAN BCAR1 BCL9L BCORL1 BCR BEGAIN BEX3 BICD2 BICDL1 BICRA BLOC1S3 BLOC1S4 BLVRB BMP8B BOK BOP1 BRAT1 BRD1 BRD10 BRD3 BRD9 BRF1 BRSK2 BSG BSN BTBD9 C11orf68 C1QL1 C1QL4 C1orf159 C1orf167 C1orf198 C1orf35 C2CD2L C2CD4C C6orf47 C8orf82 C9orf40 CAB39 CABIN1 CABLES2 CACNA1H CACTIN CAMK1D CAMSAP1 CAMSAP3 CAND2 CAPN10 CAPN15 CARD9 CASKIN2 CAVIN1 CBARP CBFA2T3 CBLN3 CBX2 CBX4 CBX6 CBX7 CBX8 CC2D1A CCAR2 CCDC102A CCDC12 CCDC124 CCDC137 CCDC149 CCDC28B CCDC57 CCDC71 CCDC71L CCDC8 CCDC86 CCDC88B CCDC88C CCDC9 CCDC97 CCHCR1 CCN1 CCN2 CCND3 CCNF CCNL2 CCS CD276 CD2BP2 CD74 CD81 CDAN1 CDC25B CDC34 CDC37 CDC42BPB CDC42EP4 CDC50B CDHR2 CDK11B CDK12 CDK9 CDKN2C CDR2L CDT1 CEBPA CEBPB CELSR1 CELSR2 CELSR3 CEMP1 CENPB CENPV CEP131 CEP164 CEP170B CEP250 CEP72 CES2 CFAP157 CFAP184 CFAP410 CFLAR CHADL CHAF1A CHCHD10 CHD3 CHD5 CHERP CHMP1A CHMP7 CHPF CHPF2 CHST14 CHST3 CHSY1 CHTF18 CIC CIRBP CIT CITED4 CKAP4 CLCN7 CLDN23 CLIP2 CLTB CLUH CMTM8 CNIH3 CNNM3 CNNM4 CNOT12 CNPY3 CNTROB COL18A1 COL3A1 COL5A1 COL5A2 COL6A1 COL6A2 COLGALT1 COMMD4 COMTD1 COP1 COPE COQ8B CORO1B CPNE7 CPSF1 CPTP CRACD CRACDL CRACR2B CRAMP1 CREBBP CRIP2 CRK CRKL CRMP1 CROCC CRY1 CSF1 CSK CSNK1G2 CSPG4 CST3 CTDP1 CTU2 CUEDC1 CUEDC2 CUL7 CUX1 CXXC1 CXXC5 CYB5R3 CYBC1 CYP26B1 D2HGDH DAB2IP DAG1 DAPK3 DBF4B DBN1 DBNL DCAF11 DCTN1 DCUN1D5 DDN DDR1 DDRGK1 DDX23 DDX51 DDX54 DEF6 DEF8 DENND2B DENND4B DGCR2 DGKD DGKH DGKQ DGKZ DHODH DHRS4 DHX34 DHX37 DHX38 DIP2A DIP2C DIRAS1 DLG5 DLX2 DMBX1 DMRT2 DNAAF2 DNAAF5 DNAJC11 DNAJC30 DNAJC5 DNMT3A DNMT3B DNPH1 DOCK6 DOHH DOT1L DPAGT1 DPP7 DRAP1 DSE DUS1L DUSP9 DVL1 DXO E4F1 ECE1 ECH1 ECI1 EDC4 EDF1 EEF1D EEF2K EEPD1 EFHD1 EFHD2 EFNB1 EFR3B EGFL7 EGFR EGLN1 EGR1 EHBP1L1 EHD3 EHD4 EHMT2 EID1 EIF2B4 EIF3B EIF4E3 EIF4G1 ELAC2 ELFN1 ELP5 EMC10 EME2 EML2 EML3 ENGASE ENTPD6 EP300 EP400 EPDR1 EPHB4 EPOP EPOR EPS8L1 ERFE ESPL1 ESS2 EVA1B EVC EVI5L EXOC7 EXOSC4 EXOSC6 EXTL3 FAAP100 FAM110A FAM110D FAM168A FAM171A2 FAM193B FAM20C FAM219A FAM222A FAM234A FAM50A FAM53A FAM53B FANCG FARSA FASN FAU FBLIM1 FBRS FBRSL1 FBXL12 FBXL15 FBXL16 FBXL17 FBXL18 FBXL19 FBXL6 FBXO2 FBXO31 FBXO41 FBXO44 FBXO46 FBXW7 FDX1 FDXR FEM1A FGD1 FGFR1 FGFR3 FHIP2B FHOD1 FIZ1 FJX1 FKBP8 FLNA FLNB FLT4 FLYWCH1 FLYWCH2 FOSL2 FOXA1 FOXC1 FOXD2 FOXE1 FOXJ2 FOXK1 FOXL2 FOXO3 FOXP4 FRAT2 FRMD8 FSCN1 FUZ FXYD5 FYCO1 FZD2 FZD5 FZD7 FZD8 FZR1 GAK GALNT2 GALNT4 GAREM2 GARIN5A GAS1 GAS2L1 GATA2 GBA2 GBX2 GCLC GCN1 GDAP1 GEMIN4 GFOD1 GHDC GIGYF1 GIT1 GJD3 GLI2 GLI3 GMEB2 GNA11 GNA12 GNAQ GNG5 GOLGA2 GOLGA3 GOLPH3 GPC1 GPKOW GPN2 GPR153 GPR27 GPR3 GPRIN1 GPSM1 GRAMD4 GRIPAP1 GRN GSE1 GSN GTF2F1 GTPBP3 GYS1 H1-10 H1-2 H1-4 H1-5 H2AC6 H2AJ H2BC18 H2BC21 H3-3A H3-3B H6PD HABP4 HAGHL HAPLN3 HAPSTR1 HASPIN HAUS5 HCFC1 HCN2 HDAC7 HDGFL2 HELZ2 HERC2 HES4 HES6 HES7 HEXD HEXIM1 HGH1 HGS HIC1 HIP1R HIVEP3 HLA-C HMG20B HMGA2 HMGXB3 HMOX2 HMX1 HNF1A HNRNPA2B1 HNRNPAB HNRNPD HNRNPF HNRNPM HOOK2 HOXC9 HPCAL1 HPS6 HS6ST1 HSD17B1 HSPA1B HSPB1 HSPBP1 HSPG2 HTT HYI ICAM5 ID1 ID3 IER2 IER5 IER5L IFI6 IFITM1 IFT140 IGFBP6 IGSF8 IL17RA IL17RC INA INAFM1 INCENP ING1 INPP5E INPPL1 INSR INSYN1 INTS1 IPO13 IQCE IQGAP3 IRF2BP1 IRF2BP2 IRF2BPL ISG15 ITGB5 ITPKA ITPKB ITPKC ITPR3 ITPRIP JAG2 JAKMIP3 JCAD JMJD4 JMY JPH2 JRK JUN JUNB JUND KANK2 KAZN KBTBD11 KCNC3 KCNG3 KCNH3 KCNIP3 KCNJ12 KCNJ4 KCNQ4 KCTD1 KCTD15 KCTD17 KDM5C KHDRBS1 KIAA0930 KIAA2013 KIF1A KIF26A KIF7 KIFC2 KLC2 KLC3 KLC4 KLF13 KLF16 KLHDC4 KLHDC8B KLHL18 KLHL21 KLHL36 KLHL42 KMT2A KMT2B KMT2D KMT5C KRABD3 KREMEN2 L3MBTL2 LAMB2 LAMC1 LARP1 LASP1 LATS2 LDB1 LDLRAP1 LEMD2 LETM1 LGALS3BP LHX2 LIG1 LIMD1 LINGO1 LIPT2 LLGL2 LMF1 LMNA LMNB2 LMTK1 LMTK2 LMX1B LONP1 LOXL2 LPCAT1 LPIN2 LRFN1 LRFN3 LRFN4 LRP10 LRP11 LRP3 LRP4 LRP5 LRPAP1 LRRC14 LRRC20 LRRC24 LRRC45 LRRK1 LRSAM1 LRWD1 LTBP3 LTBP4 LZTR1 LZTS2 MAEA MAFA MAFG MAFK MAGED2 MAGEF1 MAML1 MAN1B1 MAN2B2 MAN2C1 MANEAL MANSC4 MAP1S MAP3K10 MAP3K11 MAP3K3 MAP3K6 MAP3K9 MAP4 MAP7D1 MAPK10 MAPK12 MAPK8IP2 MAPK8IP3 MAPKBP1 MARCHF9 MARCKSL1 MARVELD1 MAST2 MAST3 MATN1 MBD3 MCM2 MCM3AP MCRS1 MECP2 MED16 MED25 MEF2D MEGF8 MELTF MESP1 METRNL MEX3A MEX3C MEX3D MFHAS1 MFSD11 MFSD12 MGAT1 MGAT5B MIB1 MIB2 MICAL3 MICALL1 MICALL2 MICOS13 MID1IP1 MIDEAS MIDN MIER2 MIGA2 MINK1 MISP3 MLEC MLLT1 MLLT6 MLXIP MMP15 MNMIP1 MNT MNX1 MON1B MORC2 MPLKIP MPP2 MPRIP MRC2 MRFAP1L1 MRM3 MROH1 MRPL23 MRPL27 MRPL28 MRPL41 MRPS34 MRTFA MSL1 MSL2 MTA2 MTCL2 MTG2 MTHFR MTRFR MTSS2 MVB12B MVD MVP MYBBP1A MYBL2 MYH10 MYH11 MYH14 MYH9 MYLIP MYO18A MYO1C MYO7B MYO9B MYORG MZT2A NAA60 NAB2 NACC1 NACC2 NASP NAT14 NBEAL2 NCAPH2 NCBP2AS2 NCDN NCKAP5L NCLN NCOR2 NDN NDST1 NECTIN1 NECTIN2 NEFH NELFB NES NEURL1B NEURL4 NF2 NFASC NFATC1 NFIC NFKB2 NFKBIE NFKBIL1 NGRN NHERF1 NHERF2 NHSL3 NIBAN2 NICOL1 NIPSNAP1 NISCH NKX2-1 NKX2-8 NKX3-1 NLGN2 NLRC5 NLRX1 NME3 NMU NOL3 NOL6 NOM1 NOP53 NOSIP NOTCH1 NOTCH2 NOTCH3 NOXO1 NPB NPDC1 NPTXR NR1H2 NR2F1 NR2F2 NR2F6 NRARP NRSN2 NSMCE3 NSUN5 NT5C NTHL1 NTN1 NUAK1 NUCB1 NUCLEOLIN NUDCD3 NUDT19 NUMA1 NUP210 NUP214 OAF OBSCN OBSL1 OGDH OGFOD3 OGFR ONECUT3 OPLAH ORAI3 OSGIN1 OTUD5 OXLD1 P3H3 P3H4 P4HB PA2G4 PABIR3 PACS1 PACS2 PACSIN1 PACSIN3 PAK4 PALD1 PALM PANX2 PARP10 PASK PATZ1 PAWR PAXX PC PCDH1 PCDHA11 PCNT PCNX3 PCYT2 PDCD11 PDE3B PDE4DIP PDGFB PDLIM7 PDPK1 PDXK PDXP PDZD4 PEBP4 PELO PELP1 PER1 PES1 PEX16 PFKL PGAP6 PGGHG PGP PHF13 PHF23 PHF8 PHKA2 PHLDA2 PHLDA3 PHLDB1 PHLDB3 PHLPP1 PHRF1 PI4K2A PIDD1 PIEZO1 PIK3CD PIM3 PIP5K1C PITPNM1 PITPNM2 PKD1 PKD2 PKDCC PKMYT1 PKN1 PKP3 PLA2G6 PLCB3 PLD3 PLEC PLEKHA4 PLEKHF1 PLEKHG2 PLEKHG3 PLEKHG5 PLEKHH3 PLEKHM2 PLEKHN1 PLEKHO1 PLOD3 PLPPR3 PLXNA1 PLXNB1 PLXNB2 PLXND1 PML PMVK PNCK PNMA1 PNPLA2 PNPLA6 PODXL2 POLE POLM POLR2E POLRMT POMT2 PPARD PPFIA3 PPIL2 PPM1F PPP1R12C PPP1R14B PPP1R16A PPP1R26 PPP1R35 PPP1R37 PPP1R3D PPP1R9B PPP2R5A PPP2R5B PPP4R3A PPP6R1 PPP6R2 PPRC1 PRDM16 PRKAR1B PRKCE PRKCH PRKD2 PRMT2IP PRMT6 PRPF31 PRPF40B PRPF6 PRR12 PRRC2A PRRC2B PRRT3 PRX PSD PSMD3 PTDSS2 PTGFRN PTK7 PTOV1 PTPRF PTPRH PUS1 PWWP2B PWWP3A PXDC1 PYCR3 PYGB PYGO2 QPCTL QTGAL R3HCC1 RAB11B RAB11FIP1 RAB11FIP3 RAB11FIP4 RAB11FIP5 RAB12 RAB40C RAB5IF RABEP2 RABL6 RAD50 RADIL RAI1 RALY RANBP10 RANBP3 RANGAP1 RAP1GAP2 RAP2B RAPGEF2 RAPGEFL1 RARA RASAL2 RASSF7 RAVER1 RBBP6 RBCK1 RBM10 RBM14 RBM15B RBM42 RBM47 RBSN RCOR2 RDH10 RECQL4 RELT REPIN1 REX1BD REXO1 REXO4 RFX1 RGS3 RGS9BP RHBDD3 RHBDF1 RHBDF2 RHOB RHOT2 RHPN1 RILPL1 RIN1 RIOX1 RIPK1 RIPOR1 RMDN3 RNF187 RNF19B RNF213 RNF215 RNF216 RNF44 RNPEPL1 ROCK2 ROM1 RPAP1 RPL3 RPP25 RPS6KA1 RPS6KA4 RPTOR RPUSD1 RRAS2 RRBP1 RREB1 RRP1 RRP12 RRP1B RRP7A RRP9 RRS1 RSAD1 RTN4 RUBCN RUNDC1 RUNX3 RUSC2 RXRA SAC3D1 SACK1H SAFB SAFB2 SAMD1 SAMD14 SAMD4B SAP30 SAP30L SAPCD2 SART1 SBF1 SBK1 SBNO2 SCAF1 SCAND1 SCAP SCARF2 SCO2 SCRIB SCRN2 SCYL1 SDC1 SDC3 SDHAF1 SDR39U1 SEC16A SELENOO SEMA3F SEMA4B SEMA6B SENP3 SEPHS2 SERPINH1 SERTAD3 SETD1A SETD1B SEZ6L2 SF3B4 SFPQ SGSM2 SH2B1 SH2B2 SH2B3 SH2D5 SH3BP2 SH3BP5L SH3PXD2A SH3PXD2B SH3RF3 SHANK3 SHB SHROOM1 SHROOM3 SIAH2 SIGIRR SIN3B SIPA1 SIPA1L3 SIRT6 SIRT7 SIX3 SIX5 SKI SLC10A3 SLC12A7 SLC12A9 SLC15A3 SLC19A1 SLC25A1 SLC25A10 SLC25A25 SLC25A29 SLC26A1 SLC27A5 SLC2A4RG SLC30A1 SLC35E1 SLC35E2B SLC38A10 SLC39A3 SLC41A1 SLC43A2 SLC45A4 SLC49A3 SLC4A2 SLC4A3 SLC52A2 SLC66A1 SLC66A2 SLC6A17 SLC9A3 SLCO4A1 SLX4 SLX9 SMAD3 SMAD6 SMAP2 SMARCA4 SMC1A SMG6 SMIM13 SMO SMPD1 SMTN SNAP47 SNAPC4 SNPH SNRNP27 SNRNP70 SNX18 SNX21 SNX33 SNX8 SOCS3 SOCS7 SOWAHA SOWAHC SOX12 SOX13 SOX4 SOX8 SP2 SPATA2L SPEN SPG7 SPHK1 SPIRE2 SPPL2B SPRN SPRYD3 SPSB3 SPTAN1 SPTB SPTBN1 SPTBN2 SPTBN4 SRC SRCAP SRCIN1 SREBF1 SREBF2 SRRM2 SRRM3 SRXN1 SSNA1 ST3GAL2 STEAP3 STK11 STK32C STK35 STK40 STOX2 STRN4 STX4 SUMF2 SUN2 SURF6 SYDE1 SYDE2 SYMPK SYNM SYPL2 SYT15 TAB1 TACC3 TAF15 TAF1C TAF6 TAF6L TAOK2 TAPBP TATDN2 TBC1D10A TBC1D10B TBC1D12 TBC1D16 TBC1D17 TBC1D22A TBC1D2B TBCD TBKBP1 TBL3 TBX1 TBX2 TCF25 TCF3 TCFL5 TCIRG1 TCOF1 TEAD3 TECPR1 TECPR2 TEDC1 TEDC2 TELO2 TENT4A TENT5B TERF2IP TESK1 TET3 TFCP2L1 THAP7 THOC6 THOP1 THSD4 TICAM1 TICRR TIGD5 TIMM17B TIMM29 TIMM44 TIMP1 TINF2 TLE3 TLN1 TLN2 TLNRD1 TLX3 TMCO1 TMEM102 TMEM115 TMEM129 TMEM131 TMEM132A TMEM160 TMEM161A TMEM177 TMEM198 TMEM213 TMEM250 TMEM259 TMEM63A TMEM94 TMUB1 TNFRSF14 TNIP2 TNK2 TNPO2 TNRC18 TNRC6C TNS2 TOB2 TOLLIP TOM1 TOM1L2 TONSL TOP1MT TOR4A TP53I11 TP53I13 TP53INP2 TPBG TPCN1 TPGS1 TPM2 TPPP TPRN TRADD TRAF3 TRAK1 TRAPPC12 TRERF1 TRIB3 TRIM11 TRIM27 TRIM28 TRIM35 TRIM41 TRIM56 TRIM65 TRIM8 TRIO TRIOBP TRIP6 TRMT2A TRMT61A TRMU TRPC4AP TRPM4 TSC2 TSC22D1 TSC22D2 TSC22D4 TSEN34 TSEN54 TSNAXIP1 TSPAN4 TSR3 TSSC4 TTC38 TTYH3 TUFT1 TWIST2 TXLNA TYK2 TYSND1 U2AF2 UBE2O UBFD1 UBN1 UBN2 UBP1 UBTF UBXN1 UCK1 UCK2 UHRF1 ULK1 UNC13A UNC5B UNC93B1 UNKL UPF1 UPK2 URB1 USF1 USP19 USP20 USP43 UTP18 UVSSA VAC14 VARS1 VASH1 VAT1 VAV2 VEGFB VGF VGLL4 VPS18 VPS39 VPS51 VPS9D1 VSIG10L VWA1 WDR13 WDR18 WDR24 WDR62 WDR81 WDR90 WEE1 WHRN WIZ WNK1 WNK2 WRNIP1 WTIP WWC1 WWC3 XPO6 XRCC1 XYLT2 YAP1 YDJC YIPF3 YJU2 YRDC YY1 ZACN ZBED3 ZBED4 ZBTB17 ZBTB4 ZBTB40 ZBTB42 ZBTB45 ZBTB48 ZBTB7A ZBTB7B ZBTB9 ZC3H18 ZC3H3 ZC3H4 ZC3H7B ZCCHC14 ZCCHC3 ZDHHC14 ZDHHC24 ZDHHC8 ZFHX2 ZFP36 ZFP36L2 ZFPM1 ZFTA ZFTRAF1 ZFYVE26 ZFYVE28 ZKSCAN1 ZMYND15 ZMYND19 ZNF135 ZNF142 ZNF205 ZNF219 ZNF282 ZNF316 ZNF318 ZNF319 ZNF335 ZNF385C ZNF395 ZNF408 ZNF414 ZNF444 ZNF446 ZNF48 ZNF500 ZNF512B ZNF516 ZNF517 ZNF524 ZNF579 ZNF584 ZNF593 ZNF598 ZNF609 ZNF618 ZNF628 ZNF646 ZNF668 ZNF672 ZNF696 ZNF703 ZNF710 ZNF74 ZNF746 ZNF775 ZNF777 ZNF784 ZNF786 ZNF787 ZNF827 ZNF865 ZNHIT1 ZNHIT2 ZNRF1 ZNRF2 ZNRF3 ZSCAN18 ZSCAN25 ZSCAN29 ZSWIM4 ZSWIM8 ZSWIM9 ZXDC ZYX
